Paper: PMC12259379
Gene lists read by software from the paper's tables and supplementary files (Rummagene). Names were converted to human gene symbols, whatever the organism studied; row order is not kept.

Column: v1.xml-Table_1-Genes
Genes (6): SVIL, RNF213, EDIL3, PDGFRB, PPIL4, ANKRD17
